Gene lists read by software from the paper's tables and supplementary files (Rummagene). Names were converted to human gene symbols, whatever the organism studied; row order is not kept.

Genes (26): F2 DIO3 CD80 PRB3 GPANK1 F7 F3 C2 ARHGEF15 C7 MSH5 C5 C6 MAB21L3 C6orf47 F5 ATP5PF C4A ACKR2 HMX1 RLN2 CLIC1 PLEKHM1 DIO2 BAG6 C3
Column: 41467_2020_15080_MOESM4_ESM.xlsx-Fig_4_B-Well

Paper: PMC7057998
